Source: Rummagene, which extracts columns of genes from supplementary tables. Genes are given as human symbols even where the study used another organism, and not in the table's order.

Genes (5): MAOA BAX NFKB2 KIF5A YWHAE
Column: 41598_2024_Article_84926.nxml--Genes

Paper: PMC11704042
